Source: Rummagene, which extracts columns of genes from supplementary tables. Genes are given as human symbols even where the study used another organism, and not in the table's order.

Genes (40): AGPAT2, AVP, CYB5A, DMD, ELANE, ELN, F13A1, FANCA, FGFR3, FOXC1, GATA3, HBA1, HNF1A, HTT, IRS2, ITGB2, KCNJ1, LPL, LPP, MAD1L1, MCPH1, MTHFR, MTRR, PAFAH1B1, PDCD1, PMP22, PRKAG2, SHOX, SLC6A8, SRY, STS, TBP, TBX1, TNNT1, TP63, TPO, UGT1A1, USP9Y, VHL, VWF
Column: 12967_2014_Article_333.nxml--Unnamed_1
Caption: Altogether the first 227 [12**5**]  Genetic disease loci in critical chromosome regionsMTHFRCIASITPOUGT1A1VHLTP63LPPFGFR3HDFSHMD1AMSRFOXC1F13A1TBPMAD1L1ELNPRKAG2MCPH1LPLZIP4PDCD1AGPAT2GATA3AOTCDKNC1KCNJ1VWDTCF1IRS2IGHMSNRPN #UBE3A #RECQL3HBA1FANCALIS1PMP22HSSTGIFCYB5ELA2TNNT1AVPITGB2DGCRDIA1STSSHOXDMDSLC6A8SRYUSP9Y

Paper: PMC4312458
